Paper: PMC7686779
Gene lists read by software from the paper's tables and supplementary files (Rummagene). Names were converted to human gene symbols, whatever the organism studied; row order is not kept.

Column: 12917_2020_Article_2628.nxml--Gene
Caption: Primers Table **3**  Primers for qPCRPPIACATSOD1SOD2SOD3GCLCGSSTBXAS1PTGS1PTGS2ALDH1L1ALDH1A1ACSS1ACSS2GPIIL-1BIL-6IL-18CASP3CASP8CASP9TP53BCL2L1PARP1
Genes (23): ACSS1, ACSS2, ALDH1A1, ALDH1L1, BCL2L1, CASP3, CASP8, CASP9, CAT, GCLC, GPI, GSS, IL18, IL6, PARP1, PPIA, PTGS1, PTGS2, SOD1, SOD2, SOD3, TBXAS1, TP53
